Paper: PMC6091185
Gene lists read by software from the paper's tables and supplementary files (Rummagene). Names were converted to human gene symbols, whatever the organism studied; row order is not kept.

Column: 13046_2018_844_MOESM2_ESM.docx-0-HLF
Caption: Biosystems. The reverse transcription was performed at following conditions: 16 °C for 30 min; 4**2**  Table S1. Sequences of mRNA PCR primers used in this study. (DOCX 19 kb)
Genes (6): DST, KRT23, HLF, ALDH3A2, LRIG1, EMX2
